Source: Rummagene, which extracts columns of genes from supplementary tables. Genes are given as human symbols even where the study used another organism, and not in the table's order.

Genes (6): IL18, IL10, IL6, IL13, JAM2, TLR4
Column: main.nxml-Table_2-Gene

Paper: PMC11462345
